Gene lists read by software from the paper's tables and supplementary files (Rummagene). Names were converted to human gene symbols, whatever the organism studied; row order is not kept.

Genes (250): MCMDC2, ADAM18, MCL1, TRAF7, SBK2, PTEN, DNAH5, MARCHF7, IRF5, TPTE2, IDH2, MAML3, MET, FAM135B, IRF1, FBXW7, PBRM1, OPRK1, IRF2BPL, XPO1, GIGYF2, CNTNAP2, CSMD3, NLRP5, STK11, UBC, GRIN3B, LRRIQ3, CACNA1B, ATP10A, OPRD1, PRG4, MST1, DDB1, CDK11B, UBE4A, GGT1, NUMBL, ATP2B4, MLLT3, MUC4, UGT2B10, SRCAP, EGFR, NHLH1, KRTAP9-1, RYR2, EZH2, CASTOR1, BCL2, DSPP, AR, KRTAP4-3, GATA2, PPP2R1A, KCNN3, NOS1AP, PRB1, TMCC1, PTRHD1, CTNNB1, NCOR2, CHD2, ZNF790, U2AF1, RPL22, XPOT, CNOT3, NUFIP2, ALK, HLA-B, C22orf31, CEBPA, GNAS, TCF20, CHEK2, PIP4K2A, ZNF536, KRT1, ZNF717, FOXN3, PHGDH, NF1, ANK2, PCGF6, TP53, TCF15, ACTB, KRAS, RBMX, PTPN18, PCDH15, KLF4, ZNF384, SP8, NRAS, C6, TCF7L2, ARID1A, TUBB, HRAS, SSC5D, RALY, ATM, BCOR, GRIN2A, SRBD1, ZFHX4, NFE2L2, AGAP9, PABPC1, TMEM247, NRIP1, GATA3, TMEM63A, SNAPIN, PPP6C, DDX4, RFX3, ASXL1, LNP1, MDH2, TSHZ3, DNMT3A, FOXJ3, NOTCH2, DNAJC11, UTP25, BRAF, CDC27, B2M, CREBBP, POLR3B, PCDHA7, NF2, AKT1, KCNB1, OR10A7, U2AF2, NPM1, MAL2, ADCK5, TYSND1, TMPRSS13, RBMXL1, ACVR2A, HLA-DRB5, RB1, SF3B1, PIK3C2G, CENPH, FKBP9, GCNT2, RUNX1, MCCC2, ROBO1, FLG2, MIDEAS, SCAF11, SI, OTUD4, APC, KRT10, HLA-DRB1, RPL10L, KDM6A, FREM2, SRGAP3, FMN2, RIMS2, PIK3CA, FUBP1, PRB2, TGFBR2, BAP1, AP3S1, CUZD1, NAB2, CACNA1E, PIK3R1, RAC1, NXF1, ROCK2, UCK1, MYD88, CHD3, SPTA1, PTPN14, GABRG1, SETD1B, EP300, PRKRA, CHD4, GNRH2, LYPD3, WAC, PROM1, FGFR2, CDKN2A, LIFR, RPL8, KEAP1, MYL1, HSPA1L, EEF1B2, FAM186A, MALT1, ITGAV, CDH5, SLC20A1, MED13, RXRA, PPM1E, MTOR, LATS2, NIPBL, VHL, MN1, TMEM121, FOXP2, SLC25A5, MEF2A, NOTCH1, SH3GL1, RSBN1L, GPRIN2, PCBP1, ITPKB, CCR5, PAPPA2, SMAD4, ATXN1, SMARCA4, KBTBD6, SCN10A, HNF1A, SLC36A2, SLC2A5, TSC2, ZNF814, USP6, ERBB2, ZNF844, KHDC4, TCHH, IDH1, NSD1, COL11A1, PIK3C2B, COL18A1
Column: CAM4-8-2705-s008.xlsx-sheet-Unnamed_3
Caption: mutations. To narrow the focus, we only considered mutations with ParsSNP scores ≥0.07 (Table **S2**)  Click here for additional data file

Paper: PMC6558473
